Paper: PMC13731856
Gene lists read by software from the paper's tables and supplementary files (Rummagene). Names were converted to human gene symbols, whatever the organism studied; row order is not kept.

Column: v1.xml-Table_1-Unnamed_1; v1.xml-Table_1-Unnamed_2
Genes (5): ANTXR1, CD276, EGFR, ICAM1, VCAM1
